Gene lists read by software from the paper's tables and supplementary files (Rummagene). Names were converted to human gene symbols, whatever the organism studied; row order is not kept.

Genes (29): OLFML2A, MT1A, ORMDL3, ABCA10, ZNF385B, GLUL, MINDY4, STOX1, OXT, PYHIN1, SPEG, FASN, B4GALNT1, PDP2, MAP3K8, ANKRD53, HEBP2, GGCT, STAMBPL1, HAPLN3, C7, LMO3, PNPLA3, SPON1, ACTA2, ECHDC3, GLI2, SCARA5, SLC19A3
Column: elife-102449-supp6.xlsx-Adipose-Subcutaneous-Unnamed_2

Genes (203): AVL9, KAT6B, VPS13C, ORC4, FAM149A, FXYD1, GLI2, POU2AF3, PIP4K2C, ITSN2, TAB2, HNRNPLL, ZNF227, GPBP1, ABCB7, KANSL1L, TRIM22, UMAD1, BMX, CYP2U1, SSPN, CBFA2T2, USP28, TLR3, SPART, KMT5B, WARS2, CC2D2A, EFCAB7, ZZZ3, SLC4A4, HSD17B14, GLCCI1, SNAPC3, VIPAS39, SLN, PHF14, TMEM9, MTR, CDAN1, IFITM1, ZNF841, EPG5, PDE1A, GNPDA1, HPS4, RERG, NR2C1, ZNF432, CDK5RAP3, PCDHA1, UBE2B, ISM1, CRIM1, SNURF, CHIC1, TBC1D19, LMBRD1, BBS4, ZBED11, ANXA4, ZNF559, ZKSCAN3, PCDHA5, CDC40, GIN1, SERP2, ZMAT1, SMOC2, SCNN1A, TARBP1, ABCC3, PARP11, POLL, GABARAPL1, FRA10AC1, CFAP70, RELCH, CRYZL1, ZNF780B, RPE, OGA, CCDC14, DEK, AMIGO1, DMAP1, FNIP1, ATG5, INTS8, KDSR, ABHD6, VRK2, PRDM5, UBA7, VRK3, PCDHA7, COG7, MAGOHB, PCDHB4, R3HCC1L, DVL2, DPCD, PGM5, MFSD8, METTL15, DUT, PLPP5, CAPN7, PCDHA3, NEK7, SVEP1, MBNL2, CGGBP1, PPP1R21, ARL6, C2CD5, IFT74, GOLGA8M, CCNT2, MLH3, FDXR, NSMCE2, NIPAL2, UIMC1, GPATCH1, EPM2AIP1, SMARCA2, BMERB1, GPT, GATAD1, SAYSD1, DMD, TARS3, LRIG2, SCIMP, ZNF618, IRF2, DYRK4, GDAP2, REPS1, ALDH1A1, AADAT, SLC38A1, STX17, KRTCAP3, MARS1, MTX2, UPF3A, PCGF1, VPS50, KIDINS220, PCDHA2, ZC3H6, UPF2, KDM4C, PDE5A, ATG12, NPR3, ZFHX4, GOLGA8B, UXS1, SPATA6, TLK1, WWOX, ZNF148, CDC16, MAP3K4, ADGRG6, NT5C2, TERF1, LCMT1, MICU3, DCAF17, CHTOP, TMEM200B, SUPT20H, SLX4IP, HAUS5, EPS15, ZSCAN26, METTL14, CHMP2B, CEP164, POLI, EXOSC8, ZSWIM5, STARD3NL, RABGAP1, ALDH1L1, PJA2, RALGAPA1, KAT7, AKTIP, HLTF, ENO4, FOXN2, HERC3, NBR1, INVS, CEP70, POLK, CWC22, CCDC154
Column: elife-102449-supp6.xlsx-Adipose-Visceral_Omentum-Symbol

Genes (89): UCHL1, ZBTB39, ATP1A2, TMEM252, AHNAK2, CCL28, COL12A1, CNR1, RBM20, NKAIN2, ZNF518B, FAM131B, TNFRSF11B, ANGPTL1, AMPH, COXFA4L2, NFASC, ZFAND5, KCNQ5, IFITM10, SYN2, SUGCT, ARHGAP18, PAPPA, C1QTNF5, TMSB15A, RASSF7, C4BPA, OXNAD1, GRIA2, GALNT5, ADM, FHOD3, HOXC6, NUAK1, SYT12, CCN5, FRMD4B, KCNT2, NOS1AP, PCDH10, C3orf70, DDB2, GPER1, MCOLN2, AIF1L, PTPRZ1, SCGB3A2, TIMP4, TMEM44, PDGFC, LGR5, RAPGEF4, SLC2A14, NALCN, PRKX, QRFP, UNC5B, TMEM130, ACTG2, PNMA8B, PDK1, KRT86, ENOX1, FGF14, GPC3, SLC2A3, STC2, KIAA0040, KCNK6, CDKN2A, ZDHHC14, RAB11FIP1, ITM2C, VANGL1, PLXNA4, ANKRD36C, GRIA1, ROBO2, COL16A1, ARHGEF28, ITGBL1, SEMA3D, KRT81, RAB38, INSYN1, TBC1D32, RFTN1, CRIP1
Column: elife-102449-supp6.xlsx-Artery-Aorta-Symbol

Genes (114): FDXR, BAIAP2L2, COL27A1, CASP1, IGSF21, PGF, TBC1D32, IGFBP2, ACAN, CTHRC1, TPH1, MYO1F, HCST, MSH5, CDCA3, CRYBB2, SMIM34, ACTC1, LPAR2, MC1R, LAT2, TRIM22, LST1, COL16A1, ABCA7, RUNX1, HDAC9, CADPS2, C7, MNS1, CTXN1, FMNL1, BATF3, HLA-DOA, ARHGAP30, CCDC88B, HLA-DRB1, IL15, GRIA1, UNC13D, DLX3, BHLHE40, PRDM8, VEGFA, RCN3, C1QTNF8, CLEC5A, RUNX2, PTP4A3, TRPM2, ESM1, KCNK6, CPA3, DLL4, PREX2, ADM, ADAMTS15, BEX2, ARHGAP45, ITGB2, RERGL, F2RL3, DAPK2, CCNO, DOCK2, SIGLEC9, TLR2, CDH11, TYROBP, GNB3, RBM24, WSCD2, COXFA4L2, NRGN, PCDH11X, APOBEC3H, ADAMTS7, GMFG, GMIP, LRRC3, DGKA, ANKRD36, INPP5D, NXPH4, THBS4, LTB4R, SH3BP1, KRT7, LGI3, HAPLN3, NPAS1, SLC2A4, PLD4, VCAN, PALD1, SLC1A3, CFAP45, SAPCD1, PSTPIP1, SPINK13, MAOA, NFASC, SASH3, DOCK8, PLSCR1, CNTN3, IRF7, MSRB1, CD300A, COL9A2, PSTPIP2, SLA, ISG20, FCHSD1
Column: elife-102449-supp6.xlsx-Artery-Tibial-Symbol

Genes (171): MAP3K13, FXR1, TPRA1, SENP6, LYRM4, FLOT1, TRIM8, MITF, BMPR2, SPIRE1, AIP, PPFIBP1, GDF11, OSMR, LHFPL6, DYM, RPS6KB1, NUDT6, HIKESHI, GNAI2, EID1, YBX1, LEPR, CDC73, NEDD1, CYB5R3, TANGO6, UBE2R2, P3H3, OVGP1, HSF4, PRCD, MAP4K3, KANSL1L, SRGAP2C, ITM2B, TRIM5, RNF8, BRAF, SYNPO, ANKRD40, SNTB2, TTC39C, DSG2, HAX1, EPS15, NSRP1, CNRIP1, TMEM109, RPS6KC1, BLVRA, KIAA0930, AMZ1, GNA12, VPS37A, LOXL1, NUDT17, AP3S1, AHCTF1, HOOK3, MICU3, KLF9, FTO, MOCS2, HDGFL2, PLS3, MR1, EMC2, NCK1, RPE, SNRK, GIT2, PIP4K2A, JDP2, SIRPA, RRAGB, DCTN6, AARS1, NFE2L2, LTBP2, LRCH2, SNRNP27, AKT3, SPRYD3, MID2, GLB1L, UIMC1, TYW3, MAPK8IP3, FCHSD2, LMO4, ARAP3, PLEKHA3, SEC62, VAMP4, RNF130, GXYLT2, RAB34, STX7, UBE2Q2, SH3GL1, NMD3, A4GALT, TMEM230, LUM, UVRAG, TNFRSF11A, ZMYM4, PAM, ZNF343, PTK2, PACS1, INSL6, DSC2, ZMAT3, PLEKHF1, ETV5, SEMA3G, GTF2E2, UBE2E2, ICAM2, NBDY, EIF2B3, ZFPM2, SMURF2, NXPE3, ST6GALNAC3, TRIP10, ATG12, PTEN, BCL2L15, RPL13, AIDA, VEGFB, FBXW4, PIP4P2, AZI2, TNS2, BPGM, SEPTIN10, FGD1, CRTAP, MKLN1, OSTM1, SNX3, TRIM22, YWHAH, MRFAP1, KXD1, CFAP36, RBMS1, PREX2, TGFBR2, NEGR1, NUPR1, PRR29, SELENON, MTHFD1L, MTAP, RPRD1A, JADE1, TBCA, SWAP70, IGFBP7, EVC2, RGL1, TERF2IP, NEDD4, HS1BP3, BGN, POLR2M
Column: elife-102449-supp6.xlsx-Colon-Transverse-Symbol

Genes (7): ZFPM2, SPATA22, CDC20B, CRISP2, HOXA7, ACAD11, RCN3
Column: elife-102449-supp6.xlsx-Esophagus-Mucosa-Symbol

Genes (83): GNG5, NDUFB11, GDF9, MRPL16, NDUFS6, ATP5PB, UQCR11, NDUFA6, NDUFA9, NDUFB6, NDUFB10, NDUFA3, UQCRH, UQCRC1, SLC25A4, HIF1AN, OXA1L, CMC4, HSD17B8, PDHA1, SDHB, NDUFV3, COXFA4, MRPS24, MGST3, MACROD1, NDUFA8, MRPL41, AIMP2, NDUFB2, NDUFS2, MRPS18B, CALM3, MRPL38, IDH3B, ATP5F1C, ATP5MJ, COPS7A, CKM, SLC25A3, CAMK2D, ATP5ME, EIF3K, ATP5MC3, MICU1, ATP5PO, PRDX5, NDUFV2, NDUFS3, UQCRQ, NDUFS4, NUDT8, COX7B, DNAJC4, C6orf136, SUCLG1, MRPL2, ATP5MK, FABP3, EMG1, NDUFAB1, IMMT, KCTD2, TIMM8B, DLST, MB, GSTK1, NDUFB3, COX5A, FH, COX7C, COX8A, NDUFA13, SPAG7, COX7A2, ATP5MC1, ATP5PD, MRPS16, COX4I1, FAM162A, MRPL39, NDUFB7, MRPL15
Column: elife-102449-supp6.xlsx-Heart-LeftVentricle-Symbol

Genes (14): DPT, BEX2, AURKB, CYTIP, SFTPB, IGFBP7, GOLT1A, SLC34A2, NAPSA, PDE1A, SPRY1, EDA2R, FGF14, SHISA3
Column: elife-102449-supp6.xlsx-Lung-Symbol

Genes (61): POLE, TRIM38, LRRC38, PDE5A, PCDHGA3, LARP4B, DDAH1, ISLR, LIME1, HPN, PPIH, PCDHGA6, S1PR1, PCDHGA1, ETS2, TPCN2, SAPCD1, RNPC3, CYP4X1, PHKA2, MMRN2, MCEE, SNCG, N4BP2L1, MYOZ2, EBPL, PEBP4, RTL8C, BTAF1, SPRY1, CFD, PCDHGB1, PCDHGA7, PFKFB2, IFITM3, ARGLU1, TREX2, NR2C1, ECHDC2, FAM240C, CCDC39, AMT, ACADL, TARBP1, SRRM1, SKAP2, GOLGA8B, PCDHGC3, FUBP1, PCDHGA9, DMD, CCDC14, PCDHGA5, RUSF1, HYI, AMY2B, GAMT, CDH13, GDF1, TCEAL8, VWA7
Column: elife-102449-supp6.xlsx-Muscle-Skeletal-Symbol

Genes (45): SAA2-SAA4, GAS1, PLA2G2A, INSC, MYRF, RXRG, GRIK2, RASGEF1C, FGF1, DUSP2, SAA4, C12orf56, EDA2R, KRT14, HLA-DPA1, ECEL1, RIMS3, PLPPR1, NPR1, STK32A, PCOLCE2, TLL2, TMOD2, ACBD7, LGI2, KIF5C, PI15, HAND2, KCNMB4, BEX1, MRGPRX4, PYHIN1, CILP, LRRTM4, MRGPRX3, CRABP1, ARID3C, TMEM132C, SPIB, OR6B2, SYT10, CNTF, GLYAT, GRIK3, L1CAM
Column: elife-102449-supp6.xlsx-Nerve-Tibial-Symbol

Genes (12): FMO3, COL8A1, CTHRC1, TNNI2, SLC34A2, C3, HSPB3, NKD2, SMOC2, HOXD10, TRIM22, C2
Column: elife-102449-supp6.xlsx-Skin-SunExposed_Lowerleg-Symbol

Genes (13): OSGIN1, CYTIP, ALDH1A3, MAP1LC3C, CD69, SPATA18, GZMH, OTOS, HSF4, ALOX15B, KRT80, INKA1, THEMIS
Column: elife-102449-supp6.xlsx-Thyroid-Symbol

Genes (217): ITGB3BP, PSD4, ZNF524, ZNF444, NUDT16, SLC39A9, DHRS7, ZACN, C19orf38, SYF2, CD93, ASTE1, CUL4B, SLCO4C1, TBC1D3K, TMEM101, SEPHS2, BORCS8-MEF2B, CHCHD1, NDUFB1, CRISPLD2, CAMK2G, C2orf68, CARS2, MREG, SDHAF2, ANKRD13A, HIF1AN, AGGF1, HARBI1, GZMK, MICU1, PCNX4, RAB5B, PSMA8, PIK3CG, ZNF20, EIF4EBP3, MBD4, RMP24, SLC9A1, ZBED11, PRDM1, CHMP7, CSTA, RFT1, ENKD1, CCL5, LILRA5, FIZ1, CBX1, TBC1D3H, PEX11B, GZMA, NDUFA1, NDUFB6, MDP1, STRADA, CCDC71, BST1, SDF2, PSEN1, MED31, DAPK2, PPCS, MNDA, ZNF106, GLIPR1, SNX20, CCPG1, UBOX5, GFOD2, ANTXR2, LAMTOR4, ERH, PSMD6, GAPT, RAB18, UBTD1, RUNX3, GIT2, TMEM216, PSKH1, EDEM2, SURF1, C16orf86, COPS5, SMUG1, JTB, ELMOD3, GEMIN7, ACTR10, FAM32A, STX10, RAB10, NME6, NME9, GNMT, MYD88, VTA1, NCBP2AS2, NXPE3, TMEM222, AGTRAP, HSDL2, ARHGEF18, GNAL, CTDSP1, FGFBP2, LAT2, GOLPH3L, GTF2B, TTC1, PRCP, INTS8, PNPLA1, HACD4, MRPS18C, PPP1R8, PYCARD, PPM1M, PYHIN1, NOL12, TSN, ACOT8, TBC1D3F, KBTBD11, RIPK3, KIAA2013, P2RX1, MKKS, PECR, ATP6V0E1, SLF1, RER1, TCHP, SLC25A11, CTSZ, CTRL, PGM2, TM7SF3, UBA3, FEM1B, FAN1, DHRS7B, VPS25, MYCBP, FAM89B, USP10, SDHB, PDHB, TZMP1, DHRS9, MYL12A, DUS2, TSLIG1, LSM1, REEP5, NMI, UBL5, MAN1A1, RORA, PDCD6, PCMT1, CDA, C14orf119, GPAT3, PSMA2, ZDHHC12, PSMD4, HEBP2, PEX2, TMBIM6, SYK, NFAM1, GHRL, GZMH, TIPE2, TM9SF1, CREB5, PSMB5, TCFL5, DDIAS, RFLNB, GPN3, NAA38, NPFF, AP3M1, LST1, STAT4, JAGN1, DUSP23, RAB27A, HENMT1, TMEM60, PAFAH1B2, ZNF564, TUBGCP3, SFXN5, ARPC3, ZSWIM1, BLOC1S1, ATP5PB, SRP19, MEF2B, UQCR11, NUP214, EFNA4, KRT23, OSTF1, TXNDC9, PPP1R42, PARD6A, LTB, USP39, FYN, ASB1
Column: elife-102449-supp6.xlsx-WholeBlood-Symbol

Paper: PMC12494380
